Paper: PMC7579798
Gene lists read by software from the paper's tables and supplementary files (Rummagene). Names were converted to human gene symbols, whatever the organism studied; row order is not kept.

Column: 12935_2020_Article_1601.nxml--Genes
Caption: metastatic and primary tissues of OC (Fig. 1a): (in sequence of absolute fold change) miR-200a-**3**  Differentially expressed mRNAs in metastatic tissue compared with primary OC tissueBCL2L1TGFβ2TNCHOXB5HOXB7HOXB8ITGB3MTSS1FOXA2PAK1
Genes (9): ITGB3 FOXA2 HOXB5 BCL2L1 HOXB8 TNC MTSS1 HOXB7 PAK1
